Source: Rummagene, which extracts columns of genes from supplementary tables. Genes are given as human symbols even where the study used another organism, and not in the table's order.

Genes (5): TBXT, CRH, SHBG, CD4, SLC25A5
Column: v1.xml-Table_3-Unnamed_0; 41370_2026_902_MOESM1_ESM.docx-5-Unnamed_0; 41370_2026_902_MOESM1_ESM.docx-6-Unnamed_0; 41370_2026_902_MOESM1_ESM.docx-7-Unnamed_0

Paper: PMC13727658
